Gene lists read by software from the paper's tables and supplementary files (Rummagene). Names were converted to human gene symbols, whatever the organism studied; row order is not kept.

Genes (6): KLRK1, GPRC5D, CD22, CD7, TNFRSF8, CLEC12A
Column: fimmu-15-1435635.nxml-Table_1-Target

Genes (7): CD7, IL3RA, CD6, TNFRSF17, CD19, CD33, KLRK1
Column: fimmu-15-1435635.nxml-Table_2-Target

Paper: PMC11449748
